Paper: PMC11882899
Gene lists read by software from the paper's tables and supplementary files (Rummagene). Names were converted to human gene symbols, whatever the organism studied; row order is not kept.

Column: 41467_2025_Article_56479.nxml-Table_1-Unnamed_0; 41467_2025_56479_MOESM6_ESM.xlsx-Supp_Fig__8-node
Genes (16): ACY1 BIN1 CELF1 DMPK DPYS ETFB GCDH GSTA1 HPD HPGD HSD17B14 KRT20 MBNL1 MBNL2 PCK1 PIGT

Column: 41467_2025_56479_MOESM1_ESM.pdf-1-Gene
Genes (7): ACY1 DPYS ETFB GCDH GSTA1 HPD PCK1

Column: 41467_2025_56479_MOESM1_ESM.pdf-2-Gene
Genes (7): BIN1 DPYS FAM168A GSTA1 HPD KRT20 PCK1

Column: 41467_2025_56479_MOESM1_ESM.pdf-3-PP_set
Genes (14): ACY1 BIN1 CELF1 DPYS ETFB FAM168A GCDH GSTA1 HPD HPGD HSD17B14 KRT20 PCK1 PIGT

Column: 41467_2025_56479_MOESM6_ESM.xlsx-Fig_1-Unnamed_14
Genes (222): ACSL4 ACY1 AGFG2 AK1 AKAP9 AKT3 ALB ALDH1B1 ALDH2 ALDH4A1 ALDH6A1 ALDOB ANKRD35 ANPEP AP1M1 ARID4B ARL16 ATP5F1D ATRX BAG3 BAZ2B BCAP31 BIN1 BTBD3 BTBD8 C22orf39 CCAR1 CCDC112 CD74 CDIP1 CDK6 CLCN7 CLPTM1L CNTRL COG4 CORO1B COTL1 CRAT CRYL1 CRYM CST3 DAPK2 DBP DCAKD DCDC2 DCXR DDC DDOST DEXI DHRS4L2 DIAPH2 DNAAF10 DNAJC27 DNAJC30 DPYS DUSP23 ECHDC2 ECSIT EFNB2 EIF5B ENDOG ERI3 ETNK2 EVI5 EXPH5 FAH FAM13C FAM169A FBP1 FBXO16 FLOT1 FMO4 FN3K FRK FUBP1 GALT GCDH GLOD4 GPS2 GRHPR GRINA GRWD1 GSAP GSTA1 GTPBP10 GUCD1 HECW1 HLA-C HPD HPGD HSD17B14 HSH2D KBTBD6 KIAA1143 KLHL27 KRAS KRT13 KRT20 LMAN1 LRRC75B LTBR LUZP1 MAF MAGIX MANBAL MECOM METRN MGLL MLEC MLXIP MPDZ MPP1 MRPL11 MRPS34 MSI2 MSRB2 MTAP MTARC2 MXD1 MYG1 MYL5 N4BP2 NAT8 NFS1 NHERF1 NLE1 NPEPL1 NPIPB12 NR1D2 NTAN1 NUP93 OBI1 OXA1L PARM1 PCGF2 PCK1 PDGFA PDZD2 PEPD PGM1 PGPEP1 PIGT POM121 PTAR1 PTH2R R3HCC1L RAB12 RASA4 RASSF6 RBP4 RBP5 RORC RPL36A-HNRNPH2 RUSC1 S100A9 SAT2 SCAND1 SCIN SCRN2 SEC13 SELENBP1 SGCE SGMS1 SH3BP2 SHMT1 SLC20A2 SLC2A1 SLC2A4RG SLC71A1 SMAD4 SMARCA1 SMC4 SMC5 SMIM24 SNRPF SNX31 SPATA20 SSB STK25 SYNE1 SYTL4 TARS2 TCAF1 TCEAL2 TENT5A TESK1 THOC2 THY1 TMEM154 TMEM160 TMEM176B TMEM184B TMEM52B TNFSF13 TPR TSFM TST TUBG2 TUT4 UACA UTP18 UTP23 UTRN VAC14 VRK1 WDSUB1 WNK2 YWHAH ZC3H7A ZCCHC9 ZDHHC16 ZFAND2B ZNF117 ZNF292 ZNF426 ZNF43 ZNF529 ZNF707 ZNF765 ZNF91 ZNF93 ZNRF1

Column: 41467_2025_56479_MOESM6_ESM.xlsx-Fig_5-Unnamed_2
Genes (12): ACY1 BIN1 DPYS ETFB GCDH GSTA1 HPD HPGD HSD17B14 KRT20 PCK1 PIGT

Column: 41467_2025_56479_MOESM6_ESM.xlsx-Fig_5-Unnamed_23
Genes (8): BIN1 DPYS GSTA1 HPD HPGD KRT20 PCK1 PIGT

Column: 41467_2025_56479_MOESM6_ESM.xlsx-Supp_Fig__8-node1; 41467_2025_56479_MOESM6_ESM.xlsx-Supp_Fig__8-node2
Genes (10): ACY1 BIN1 CELF1 DMPK DPYS ETFB GCDH HPD MBNL1 MBNL2
